Paper: PMC7769164
Source: Rummagene, which extracts columns of genes from supplementary tables. Genes are given as human symbols even where the study used another organism, and not in the table's order.

Column: v1.xml-Table_2-Nearest_Gene
Genes (6): SLC24A4, MS4A4E, MS4A6A, KCTD2, MS4A4A, MS4A2
